Paper: PMC12425817
Gene lists read by software from the paper's tables and supplementary files (Rummagene). Names were converted to human gene symbols, whatever the organism studied; row order is not kept.

Column: 41588_2025_2322_MOESM3_ESM.pdf-0-Unnamed_0
Genes (17): NOTCH1, AXIN1, PIK3R1, BACH2, KDM6A, NF1, TERT, CBFB, SS18L1, RB1, NOTCH2, TP53, PIK3CA, ARID1A, BRCA1, PTEN, KMT2C

Column: 41588_2025_2322_MOESM4_ESM.xlsx-Suppl_Table3-Supplementary_Table_3_Significantly_mutated_genes_identified_by_joint_results_from_MutSig2CV_MutSigCV_and_MuSiC
Genes (12): NOTCH1, PIK3CA, KMT2C, AXIN1, RB1, BRCA1, NF1, KDM6A, NOTCH2, PIK3R1, TP53, PTEN

Column: 41588_2025_2322_MOESM4_ESM.xlsx-Suppl_Table6-Supplementary_Table_6_Significantly_mutated_gene_results_by_MuSiC
Genes (51): NOTCH2, GPR50, NF1, TMEM151A, DSCAM, TP53, MATN4, H2BC9, BCORL1, KNDC1, EDN2, ZNF831, AHDC1, OR52E4, NOTCH1, RB1, TULP1, FGFR4, H4C6, EPHB3, KIF13B, CSMD2, ADGRB3, TERT, KMT2C, CACNA1H, SACK1H, NTMT2, KDM6A, KMT2D, CNTNAP5, CACNA1E, MYH9, AVPR1B, GATA3, FER1L5, SPATC1, H4C13, OR2W3, MCHR2, HPCA, PIK3CA, RYR1, SPDEF, RUFY4, PLXNB2, BRCA1, ODAD2, PIK3R1, CAD, OR10K2

Column: 41588_2025_2322_MOESM4_ESM.xlsx-Suppl_Table7-Unnamed_1
Genes (9): CHEK2, BRCA2, ATM, CDH1, TP53, PTEN, BRCA1, NF1, PALB2

Column: 41588_2025_2322_MOESM4_ESM.xlsx-Suppl_Table10-Unnamed_1
Genes (415): ARHGEF2, SNRNP40, AGAP1, WIPF2, SHROOM3, DTNB, COL5A1, UXS1, ABRACL, SPOP, SPPL3, SETD4, ITGA6, HMCN1, ANKRD27, NLRP1, LAMA3, ZNF335, COG4, CD44, UCK2, SAMD4B, NUP188, BID, NCK1, NHS, CSNK1E, GDI2, CTBP2, ELF2, PTDSS2, RAI1, LUC7L, SLC33A2, RASSF8, ATAD2B, FGD4, ZNF428, AXIN1, PTEN, PPIB, CSNK2A2, GPBP1, PIK3R3, DOCK7, YIF1A, HELZ, CSNK1G2, TCF20, BCLAF1, LIMD1, UBAP2, LSM4, PRICKLE1, ARHGAP8, MTMR12, GAN, ARHGEF7, KPNA5, ATF1, SMAP1, PUM1, WEE1, NUSAP1, GUK1, FBXW11, KLF7, ANKRD11, ANKRD40, TGIF2, EHBP1, UBAP1, CRKL, WDR7, ABLIM1, ATL2, INTS14, TSC1, BCAR3, ROCK1, HIVEP2, NCOR2, PTPRS, C2CD3, KCNMA1, RPN1, SPRED1, TRPM4, DGCR8, ZNF486, MELK, APPBP2, MYBL1, NPM1, CTTN, SPTAN1, DNAJB6, CTNNA1, PARD3, C9, GON4L, ITPR2, STX12, EP300, QKI, PPA1, GPI, USP9X, CDH1, HCCS, DAZAP1, LUC7L3, MECOM, PBX1, AHI1, ALDH5A1, ACBD6, PROM1, PTPRK, HEBP2, CHST9, TANC1, METTL22, GPHN, MORF4L1, STAG1, PARG, GPN2, BMPR1A, SUCO, SEPTIN9, ARHGAP10, AFAP1, PRKD2, YWHAE, TMEM132B, GGNBP2, CDC42EP4, FLNB, URI1, ASH2L, MTCL2, AKAP3, TAF1D, SMARCA4, SUPT20H, ARIH2, PRRC2C, ANKRD50, SHOC2, ZC3H11A, CDK16, PHF12, MB21D2, PAFAH1B1, DTL, SENP6, TMEM123, MORC3, MICAL3, AVL9, TLN2, GOLPH3, MACF1, NIBAN2, WNK1, NOTCH2, LMNB2, KLHL8, TAOK1, CREBBP, PANK2, ARFGEF1, UNC5C, ST13, NCAPG2, AKAP9, PTK2, TNFRSF1A, DPYD, DLG5, ATP2A2, ZNF461, SLC25A40, CPD, ITCH, AEN, VPS37A, PDIK1L, RPS19, EPB41L4B, RAB10, AHCYL1, TBC1D9B, ETV6, PIGU, EPB41L1, SGK3, PPP1CB, STRAP, METRNL, SEC23IP, TAB2, MSI2, ZMYND8, MARK2, EML4, ABHD12B, PRIM2, TMED10, CLSTN1, ELF1, MTUS1, SLC2A1, ITGB6, SYTL1, ISG20, BCL7B, GABARAPL1, HTT, NSMCE4A, RCN3, UNC13D, BRPF1, NFE2L2, NOP53, CLDN14, FMC1-LUC7L2, CLPP, C5orf24, IQGAP1, ZMYND19, WWC1, RAD23B, BMP5, FOXJ3, BLTP3A, SIK3, ABTB2, ZBTB38, AKT1, RAB5C, PHF13, LRP6, SRPK2, SWAP70, HNRNPUL2, ZNF286A, SNIP1, RBM4B, WDR82, LRRC45, TBC1D25, BCL2L14, ZSWIM5, EXTL3, PI4KA, FAM185A, GDAP2, GPATCH2L, LARP4B, INTS11, NCOA2, STK39, TMEM87A, YAF2, THOC2, PLXNA3, PLXND1, MLPH, NIPBL, TMPO, ABCB10, CASK, FOXO3, ATP11B, PEPD, PPM1D, HNRNPA3, KIF13A, SMCO2, DEF8, USP7, NUP153, MAPKAPK2, VTCN1, PHLPP1, SPTLC2, LRFN1, MED13L, AGO2, BBS9, FNDC3B, NTRK3, RANBP17, G2E3, TP53, CUL4A, DDAH1, TPTE, IRX2, UBE2R2, SMAGP, CHST3, VCF1, RALGAPB, CLMN, ASH1L, STK24, CDC42SE2, UHRF2, PLGRKT, SLC20A2, TMEM60, TMX2, TRAPPC9, NCK2, USP14, MTHFS, NGRN, YAP1, TULP4, MAP3K5, TFCP2, CAMK1D, MPRIP, EP400, TRPS1, WARS2, CLEC16A, KRT8, EEF1G, ANKS1A, ARHGAP21, PLCB3, BIRC5, BUB1, STXBP5, PRCC, PTPRF, STRBP, RMND1, NPAT, PPP6C, ARHGEF11, AIP, DCUN1D5, MRPS18A, PPM1L, ZNF772, CNNM4, GTF3C2, PLOD2, CCDC61, BAZ2B, OXSR1, RCOR1, NIPA2, ETNK1, GATAD2B, EEF2K, RSBN1, XPR1, ARHGEF10, MAPKAP1, SCCPDH, MROH1, KLHL3, PPFIBP1, CPNE1, DYNLT3, SLC66A2, NPLOC4, MYH9, USP34, NF1, MICALL1, TRAPPC10, B3GNT9, NFX1, VRK2, MAP1S, EXOC7, ZNF251, B4GALT5, RAF1, PPP6R3, RNF19A, COX6C, DONSON, SNX30, C11orf58, NVL, NUP98, QSOX1, AP4B1, TMC7, BRD4, CCNA2, LRRC8D, NARS1, SHISA5, TMEM182, CLASP1, GPSM2, WASL, VTA1, CUX1, USP48, INSR, NEK6, CCSER2, NAV2, SLC3A2, SF3B4

Column: 41588_2025_2322_MOESM4_ESM.xlsx-Suppl_Table10-Unnamed_2
Genes (399): TANGO2, KIF3A, RPN2, PACRG, LRBA, MAGI2, KDM4C, AAK1, TRIM42, NFIA, TLN2, KIF1C, DTNB, CEP250, RAD51B, UNC5D, ESYT3, UVRAG, STK39, COL13A1, FZD3, RASSF8, NT5DC1, DLG2, ERAP2, PAPSS2, ANKS1A, VWA3A, CARM1, TENM1, RBMS1, ADORA1, STK38L, ABCB5, MRTFA, PLCH2, IGF1R, PMM2, NASP, TRAPPC9, CDC42SE2, AXL, NDUFA9, CNST, NSMCE2, TYK2, HECW2, YES1, ADSL, MYL10, MYC, STEAP1B, TMTC1, MACF1, CSMD3, PDE4DIP, MYO16, TGFBRAP1, RAB5B, PPM1D, ANKRD33B, FCRL3, ODF2, NTRK3, AGO2, SPATC1, TACC2, MMP20, AKR1B1, JMJD1C, VPS13B, EEF1D, SLC45A4, DGKE, RNF150, TAOK1, SSR2, PLB1, PLOD2, ZFP28, TTC29, TNRC6C, RRP1, TRIM65, SLC25A20, PHGDH, FBXO11, MICU1, TMEM130, MUC22, CRYZL1, PLEKHA7, TRAF5, NPAS3, CIC, TRNT1, NEGR1, MZF1, DENND4A, LRP2, TRAP1, PEX7, WIPF3, HPS3, ENDOG, MLIP, NFS1, FBXO3, SPAG17, COMMD5, FNDC3B, ADAMTS14, KDM3B, RTN4IP1, UNC13A, VMAC, NDUFS7, COL24A1, ZNF639, MLPH, APIP, TPST1, SCN9A, ATRIP, SBF1, ABLIM2, YWHAE, NPFFR1, NDRG3, DROSHA, CHMP5, CORO7, VWA8, PBRM1, MTCH1, RRP1B, CAGE1, CDH13, ETV6, WDR93, KIRREL3, PLEKHF1, NINJ1, SLC35E2B, SERPINB11, XPO5, MUC12, CD99, GAK, ATG4A, CERS1, PAMR1, ANK2, DDX25, FOXJ1, AHI1, NSMCE4A, SEPTIN9, CSTF3, ABCC3, OR5BS1, SDCCAG8, ATRNL1, PKDCC, PMF1, EIF4EBP1, WASF2, CIMAP1D, DHTKD1, SWT1, GARRE1, ZNF143, PPM1L, PPP1R12B, RANBP17, MAN1C1, DUSP16, ATG4C, GON4L, DCAF12, CREBL2, WDR20, UBAP2, RPN1, VCL, ITPR2, RNF217, FOXO6, TTC24, HSPG2, SLC25A6, MRPL51, MUCL3, CTNNB1, STXBP5, THBS3, GABRP, ZDHHC5, ALPL, LLGL1, SMC3, PSMB7, SLC9A8, POLR3A, NINJ2, CSMD1, ESYT2, STIP1, BMS1, ANKFY1, TINAGL1, MLXIPL, RNH1, PACSIN2, RIOK3, NCOA6, AIG1, HUWE1, ITCH, GNL2, EYA3, MSH3, DNAJA3, HSD11B1, IAPP, SLMAP, AP1M2, CDK16, HORMAD1, HYLS1, DMD, MID1, CTIF, BBS7, OTUD7B, SYT2, ULK1, RNF170, DLEC1, NFIB, ICAM1, ULK4, EPHA6, RHD, DPEP1, MYO19, IMMP2L, PLEKHM3, TSLIG3B, B4GALT5, ZNF324, SSBP2, NSRP1, NDUFS5, UBE2R2, PDE8A, ZFR, YBX1, SLC9A7, UNC13B, FHOD1, SCFD1, CASK, STX5, ASGR1, TENT5C, SDHC, FLNA, LARP4B, CTDSP2, LYRM7, GHRH, EEIG2, ACTR5, CABLES1, PSD3, PSMD3, EFCAB5, ARID1B, PRRC2B, UTRN, LIG1, ANAPC16, RBM14, ZNF438, CNTNAP2, WDR70, MYO6, NOTCH2, SLC9A9, SNRNP70, AK2, CUL4A, PKIB, AGAP1, TMCC1, KLHL6, DNM1L, SCN1A, RALYL, RPA1, SNAI1, ARHGEF2, TEX14, STEAP4, ASXL2, TCF25, SDK2, CDC42EP4, DENND1A, KIAA1958, SPPL3, CSNK1G1, LMNB2, DST, RPL32, EIF3L, CAT, NR2C1, NSD1, CLASP1, GDF11, MIPOL1, ACACA, SYCP2, CNBD2, PRTFDC1, ANKRD17, ARHGEF28, ADAMTS13, NT5M, EYS, UQCRB, KLHL22, MAPKAP1, PGAP3, RABL6, FMNL2, TFAP2D, PLBD2, PIGL, GLE1, POMGNT1, PGAP6, AFG1L, USP10, PTPRT, ABTB2, AHNAK2, PPP6R3, VTI1A, MRC1, HMX2, CEP350, CADM4, HABP2, DOP1B, MYO10, MICAL3, CDK8, CNTN4, SLIT3, PPM1G, NELL1, OTOF, TP63, ARHGAP25, LARS2, DNAJB1, BNIP3L, GDI2, NWD1, ANKRD16, CMIP, ANKFN1, SCAMP4, STAT5B, EBP, LRP5, PRSS3, MROH5, ZNF536, ACTN1, CDKAL1, STRA6, SNAP29, SSPN, AXIN1, NFAM1, DAPL1, EFCAB11, WDR26, PLXNC1, CDH23, CKM, IFT81, SETD7, ADD1, HS6ST3

Column: 41588_2025_2322_MOESM4_ESM.xlsx-Suppl_Table11-Unnamed_2
Genes (35): ATM, PTCH1, CHEK1, NBN, ERCC2, PALB2, MET, AKT1, CCNE1, BRCA1, CHEK2, ARID1A, KRAS, BRIP1, MLH1, NRAS, BRCA2, MRE11, NF1, TSC1, BARD1, FGFR2, CDKN2A, PTEN, MDM2, FANCA, CDK12, PIK3CA, RAD51D, TSC2, ERBB2, TP53, RAD51B, SMARCB1, FANCL
